Source: Rummagene, which extracts columns of genes from supplementary tables. Genes are given as human symbols even where the study used another organism, and not in the table's order.

Genes (10): BATF2, CXCL10, EPSTI1, GBP1, GBP4, GBP5, IFI44, PARP9, RSAD2, STAT1
Column: SVDLD-42-17074.nxml-Table_3-Gene_ID

Paper: PMC12815294
